Gene lists read by software from the paper's tables and supplementary files (Rummagene). Names were converted to human gene symbols, whatever the organism studied; row order is not kept.

Genes (38): AATF AIM2 ARC BIRC2 CARD11 CARD18 CARD19 CARD8 CARD9 CRADD IRAK2 IRAK4 MALT1 MAVS MEFV MNDA NGFR NLRC4 NLRC5 NLRP1 NLRP10 NLRP12 NLRP14 NLRP3 NLRP4 NLRP6 NLRP7 NOD1 PEA15 PIDD1 POP1 RIGI RIPK2 THOC1 TNFRSF1A TNFRSF25 TRADD UNC5B
Column: 12276_2020_Article_391.nxml--DD_superfamily
Caption: CIDE domain assembly was studied by observing the apoptotic DNA fragmentation process executed by DFF40**2**  Structures of various forms of CIDE domainCIDE-ACIDE-BFSP27DREP2DREP4CADICADDFF40DFF45

Genes (5): CAD CIDEA CIDEC DFFA DFFB
Column: 12276_2020_Article_391.nxml--CIDE_proteins
Caption: CIDE domain assembly was studied by observing the apoptotic DNA fragmentation process executed by DFF40**2**  Structures of various forms of CIDE domainCIDE-ACIDE-BFSP27DREP2DREP4CADICADDFF40DFF45

Paper: PMC7156525
